Gene lists read by software from the paper's tables and supplementary files (Rummagene). Names were converted to human gene symbols, whatever the organism studied; row order is not kept.

Genes (11): LMO7 MMAB SPTBN1 PTK2 YTHDF1 NOL12 CYP26C1 CCDC68 CRIP3 TCF19 EAF2
Column: 42003_2022_3408_MOESM4_ESM.xlsx-Data_2-Unnamed_14
Caption: UK Biobank (UKB) and an additional study from Finland, FinnGen, for a total of **1**  Supplementary Data 1-11

Genes (17): LMO7 MMAB RAB29 YTHDF1 CTDNEP1 ACADVL NOL12 TCF19 EAF2 NUCKS1 DLG4 SPTBN1 PTK2 CCDC68 CYP26C1 CRIP3 CLDN7
Column: 42003_2022_3408_MOESM4_ESM.xlsx-Data_4-Unnamed_4
Caption: UK Biobank (UKB) and an additional study from Finland, FinnGen, for a total of **1**  Supplementary Data 1-11

Genes (14): NOL12 TCF19 MMAB YTHDF1 DLG4 CTDNEP1 RAB29 CYP26C1 NUCKS1 EAF2 PTK2 CCDC68 CRIP3 ACADVL
Column: 42003_2022_3408_MOESM4_ESM.xlsx-Data_4-Unnamed_5
Caption: UK Biobank (UKB) and an additional study from Finland, FinnGen, for a total of **1**  Supplementary Data 1-11

Genes (11): TECTA MYO6 FSCN2 SIX1 COCH KLHDC7B GJB2 CEACAM16 POU4F3 EYA4 SLC26A5
Column: 42003_2022_3408_MOESM4_ESM.xlsx-Data_9-Supplementary_Data_9_Variants_included_in_the_significant_burden_tests_Table_S6_and_their_frequencies_in_hearing_loss_cases_and_controls
Caption: UK Biobank (UKB) and an additional study from Finland, FinnGen, for a total of **1**  Supplementary Data 1-11

Genes (15): TPCN2 NUCKS1 SLC25A10 COL9A3 RDH10 ARHGAP28 GJB2 MMP2 KCTD10 ZMIZ1 MAP7D2 ZNF185 TMPRSS3 PKN2 SLC6A14
Column: 42003_2022_Article_3408.nxml--Nearest_Gene
Caption: identified significant (P < 5 × 10−8) rare variant (MAF < 0.01) associations in **2**  Nonsynonymous rare (minor allele frequency, MAF < 0.01) variants and gene burdens associated (P < 5 × 10−8) with hearing loss in meta-analysisKLHDC7BTECTAMYO6FSCN2COL11A2SYNJ2SLC26A5COCHSIX1CEACAM16GJB2TBC1D24POU4F3CDH23EYA4

Genes (15): CDH23 SLC26A5 MYO6 COL11A2 KLHDC7B CEACAM16 FSCN2 SYNJ2 SIX1 COCH TECTA TBC1D24 POU4F3 GJB2 EYA4
Column: 42003_2022_Article_3408.nxml--Gene

Paper: PMC9166757
